Source: Rummagene, which extracts columns of genes from supplementary tables. Genes are given as human symbols even where the study used another organism, and not in the table's order.

Genes (16): BCL2 BECN1 BUB1 CCNA2 CDC25B CDK16 CFB ESR1 GATA3 GSTP1 HPN LRP8 MPL SCUBE2 UBQLN1 VAV3
Column: 1471-2164-8-331.nxml--Symbol
Caption: Some genes in the 60-gene profiles of three different datasets are listed in Table **4**  Focus genes in expression profiles of breast cancer outcomeBUB1LRP8PCTK1SCUBE2GSTP1ESR1CCNA2GATA3MPLVAV3BECN1CDC25BUBQLN1BCL2CFBHPN

Genes (8): SDHB SDHC SDHD SEC14L1 SECTM1 SELP SELPLG SEMG1
Column: 1471-2164-8-331-S1.doc-2-Gene_Name; 1471-2164-8-331-S1.doc-3-Gene_Name; 1471-2164-8-331-S1.doc-4-Gene_Name
Caption: According to the original study using Rosetta dataset, the expression level of 23**1**  Additional file 1Data analysis demo. This file includes step-by-step description of data analysis procedure used in this study  Click here for file

Genes (35): ACTL6A ACTR3 ARL4C BCL2 BECN1 BIRC5 BUB1 CDC25B CDK16 CENPW CKS1B CXCL14 DEPDC1B ESR1 EXT1 FEN1 GSTM3 ITGBL1 ITPR3 KIFC1 MPL MS4A7 NCAPD2 NCAPH PCM1 PRDX4 PTGER3 PTTG1 TFDP1 TLE1 TXNRD1 USP6NL VAV3 YWHAG ZDHHC13
Column: 1471-2164-8-331-S3.doc-1-GENE
Caption: Cycle, especially M Phase Mitosis, was the most significantly overrepresented gene set. Without redundancy, **3**  Additional file 3Functional classification of top-ranked genes. The 60 genes top-ranked by the combined dataset [see Additional File 2] was mapped to pre-defined functional gene sets using DAVID. Table 1 lists significantly enriched gene sets with their counts of genes overlapped to given 60 genes and the p values of Fisher's exact test. Table 2 lists the overlapped genes of several key gene sets  Click here for file

Genes (56): ACADSB ACTR3 ALDH4A1 ALG11 ARIH1 ATP5MC3 BIRC5 BTD BUB1 CACTIN CDC25B CDK16 CDKN3 CENPN CNOT9 COL4A2 DEPDC1B EIF4A2 EMC1 EMC8 ERBB4 EXT1 FANCA GART GPX4 GSTM3 ITPR3 JPT1 KLC4 KRTAP4-7 LRP8 MIS18A MYLIP NCAPH NSD2 NUP155 PCM1 PEX12 PIR PLOD3 PRAME PRDX4 PSMD14 PSMD2 PTGER3 PTTG1 SCUBE2 SMARCE1 SYF2 TFDP1 TGFB3 TRIP13 UBQLN1 YWHAG ZDHHC13 ZNF174
Column: 1471-2164-8-331-S2.doc-0-Name
Caption: 4 while the complete gene lists are provided as supplementary data [see Additional file **2**]  Additional file 2Complete gene lists of expression profiles. This file presents the complete expression profiles derived from breast cancer microarray datasets using bootstrap procedure. In each table, 'ID' is the Unigene accession of a gene while 'Name' is its symbol. 'Count' represents how many times a gene was ranked within top-100 by bootstrapping re-samplings, and 'Weight' is the Z statistic of a gene obtained from Wilcoxon Rank Sum Test (RST) applied on the data of all patients in corresponding dataset. Table 1, 2, 3 separately give the 60-gene list derived from two independent breast cancer datasets and their combination. These lists represent gene expression profiles corresponding to 3-year recurrence outcome of breast cancer and the list in Table 3 is recommended by this study. The counts are based on 10,000 re-samplings  Click here for file

Genes (58): ABI2 ARPC2 BBOF1 BCL2 BCL7B BUB1 CACNB3 CCNA2 CCT7 CDK5 CEP290 CFB CLDN4 CRYZ CXCL14 ESR1 EXOSC9 GATA3 GGH GLDC GNRH1 GPI GSTP1 HPN KDM4B LRP8 MAPK13 MCM4 MED13L MEIS2 MPRIP MS4A7 MYBL2 MYO1E NCAPD2 PHACTR2 PLIN2 PPEF1 PSMB10 PTDSS1 PTPRT RANGAP1 RERG SDC1 SLC16A5 SLC39A3 SLC3A2 SLC4A2 SRPK1 TEAD4 TLE1 TXNRD1 UBE3C USP39 USP6NL VARS1 VAV3 XPO6
Column: 1471-2164-8-331-S2.doc-1-Name

Genes (59): ACADSB ACTL6A ACTR3 ARL4C BCL2 BECN1 BIRC5 BUB1 CCNA2 CDC25B CDK16 CENPW CFB CIAO1 CKS1B CXCL14 DEPDC1B EMC8 ESR1 EXT1 FEN1 GART GATA3 GGH GSTM3 ITGBL1 ITPR3 JPT1 KDM4B KIFC1 LRP8 MIS18A MPL MS4A7 NCAPD2 NCAPH NUP205 PCM1 PGK1 PIR PLIN2 PLOD3 PRDX4 PTDSS1 PTGER3 PTTG1 RRM2 SCUBE2 SLC7A5 TFDP1 TLE1 TRIP13 TROAP TXNRD1 UBQLN1 USP6NL VAV3 YWHAG ZDHHC13
Column: 1471-2164-8-331-S2.doc-2-Name

Paper: PMC2064937
